Paper: PMC12562233
Source: Rummagene, which extracts columns of genes from supplementary tables. Genes are given as human symbols even where the study used another organism, and not in the table's order.

Column: biomedicines-13-02373.nxml-Table_1-Gene
Genes (23): SULF1 PLA2G2A COL15A1 STK38L MFAP5 TIMP1 COMP CALU ITGA5 CASZ1 EBF1 AXL ABCA1 GPI TNC MYO18B VCL MYOD1 CHRDL2 CCL2 SOD2 PPP1R12B EFEMP1
